Paper: PMC6592777 (part 6 of 13)
Gene lists read by software from the paper's tables and supplementary files (Rummagene). Names were converted to human gene symbols, whatever the organism studied; row order is not kept.

Column: NIHMS1525330-supplement-Dataset_2.xlsx-FKBP12_NLS_protein_10_µM_Rep1-Symbol
Caption: 10 µM compared to DMSO-treated control cells (Fig. 3d, Supplementary Fig. 5b, c, and **Supplementary Dataset 2**)
Genes (1307): AARS1, AASDH, AATF, ABCF1, ABCF2, ACACA, ACAT1, ACAT2, ACBD3, ACIN1, ACOT8, ACTA1, ACTB, ACTBL2, ACTL6A, ACTR6, ADAR, AFG2A, AFG2B, AGAP3, AGK, AGO2, AGTPBP1, AHCYL1, AIFM1, AIMP1, AIMP2, AKAP8L, ALDH18A1, ALDOA, ALYREF, ANAPC1, ANAPC10, ANAPC4, ANKHD1, ANKRD17, ANKRD28, ANLN, ANP32B, AP3B1, AP3D1, AP3M1, AP3S1, APOBEC3C, ARHGEF2, ARID4B, ARIH1, ARMC8, ARRB2, ASCC3, ASF1B, ASPH, ATAD3A, ATAD3B, ATG3, ATP5F1A, ATP5F1B, ATP5F1C, ATP6V1A, ATP6V1B2, ATP6V1D, ATP6V1E1, ATP6V1F, ATP6V1G1, ATXN2, ATXN2L, AURKA, BAG2, BAG6, BANF1, BBX, BCAS2, BCCIP, BCLAF1, BCR, BEND3, BICD2, BIRC6, BLM, BLTP3A, BMS1, BOLA2B, BOP1, BRIX1, BTF3, BUB3, BUD23, BYSL, C12orf43, C1QBP, C1orf35, C1orf52, C8orf33, CACYBP, CAD, CALM3, CAMK2D, CAMK2G, CAMSAP2, CAMSAP3, CANX, CAPRIN1, CAPZA1, CAPZB, CARM1, CARS1, CBS, CBX1, CBX3, CBX6, CCAR2, CCDC124, CCDC137, CCDC47, CCDC59, CCDC6, CCDC86, CCNT1, CCT2, CCT4, CCT5, CCT6A, CCT7, CCT8, CD2BP2, CDC16, CDC27, CDC40, CDC5L, CDC73, CDK1, CDK13, CDK2, CDK9, CDKN2A, CDSN, CEBPZ, CEP170, CERT1, CFAP20, CFL1, CHCHD4, CHD3, CHD4, CHD8, CHERP, CHLSN, CHORDC1, CHTOP, CIAPIN1, CIRBP, CKAP4, CKAP5, CKB, CKMT1B, CLNS1A, CLTC, CMAS, CMSS1, CNBP, CNN3, COA7, COPA, COPRS, CORO1C, CPNE3, CPSF1, CPSF2, CPSF3, CPSF4, CPSF6, CRCP, CRKL, CSDE1, CSNK1E, CSNK2A1, CSNK2A2, CSNK2B, CSTB, CTCF, CTH, CTNNA1, CTNND1, CTPS1, CTR9, CTTNBP2NL, CTU1, CUL4B, CWC25, CYCS, DAP3, DARS1, DBR1, DCAF13, DCAF16, DCTN1, DDB1, DDOST, DDT, DDTL, DDX1, DDX10, DDX17, DDX18, DDX20, DDX21, DDX24, DDX28, DDX31, DDX39B, DDX3X, DDX3Y, DDX41, DDX47, DDX49, DDX5, DDX50, DDX51, DDX52, DDX54, DDX55, DDX56, DDX6, DECR1, DEK, DENR, DFFA, DGCR8, DHX15, DHX29, DHX30, DHX36, DHX37, DHX57, DHX9, DICER1, DIMT1, DKC1, DMXL1, DNAAF10, DNAJA1, DNAJA2, DNAJA3, DNAJC2, DNAJC7, DNM1L, DNMT1, DOCK7, DPY30, DRG1, DSP, DSTN, DTL, DVL2, DYNC1H1, DYNLL1, EBNA1BP2, ECD, EED, EEF1A1, EEF1B2, EEF1D, EEF1E1, EEF1G, EEF2, EFTUD2, EIF2A, EIF2AK2, EIF2B1, EIF2B2, EIF2S1, EIF2S2, EIF2S3, EIF3A, EIF3B, EIF3CL, EIF3D, EIF3E, EIF3F, EIF3G, EIF3H, EIF3I, EIF3L, EIF3M, EIF4A1, EIF4A3, EIF4B, EIF4E, EIF4E2, EIF4G1, EIF5AL1, EIF5B, EIF6, ELAC2, ELAVL1, ELOA, ELOB, ELOC, ELP1, ELP2, EMG1, EPB41L3, EPB41L5, EPRS1, ERAL1, ERCC2, ERH, ESF1, EWSR1, EXOSC1, EXOSC10, EXOSC2, EXOSC3, EXOSC4, EXOSC5, EXOSC7, EXOSC8, EXOSC9, EZH2, FAF2, FAM120A, FARSA, FARSB, FASN, FAU, FBL, FHL2, FIBP, FIP1L1, FKBP1A, FKBP1C, FKBP4, FLII, FLNA, FLNB, FMR1, FNBP4, FTSJ3, FUBP3, FUS, FXR1, FXR2, G3BP1, G3BP2, GANAB, GAPDH, GAR1, GART, GATAD2B, GATD1, GEMIN4, GEMIN5, GEMIN6, GEMIN7, GID8, GIGYF2, GLRX, GLYR1, GNB1L, GNL2, GNL3, GOLGA2, GOPC, GPATCH4, GPATCH8, GPC4, GPHN, GPN1, GRN, GRPEL1, GRSF1, GRWD1, GSPT1, GSPT2, GSTP1, GTF2F2, GTF2H2C_2, GTF2I, GTF3C1, GTF3C2, GTF3C3, GTF3C4, GTF3C5, GTPBP1, GTPBP10, GTPBP4, GYG1, GYS1, H1-10, H1-2, H1-6, H2AC1, H2AC17, H2AC20, H2AJ, H2AX, H2AZ1, H2AZ2, H2BC13, H2BC14, H2BC18, H2BC21, H2BC26, H3-3B, H3-7, H3C12, H4C16, HACD3, HADHA, HADHB, HARS1, HAT1, HCFC1, HDAC1, HDAC2, HDGF, HDGFL2, HDLBP, HECTD1, HERC1, HERC2, HEXIM1, HMGB1, HMX3, HNRNPA0, HNRNPA1, HNRNPA1L2, HNRNPA2B1, HNRNPA3, HNRNPAB, HNRNPC, HNRNPD, HNRNPDL, HNRNPF, HNRNPH1, HNRNPH2, HNRNPK, HNRNPL, HNRNPLL, HNRNPM, HNRNPR, HNRNPU, HNRNPUL1, HNRNPUL2, HP1BP3, HSD17B10, HSP90AA1, HSP90AB1, HSPA14, HSPA1B, HSPA1L, HSPA4, HSPA4L, HSPA5, HSPA6, HSPA8, HSPA9, HSPD1, HSPH1, HTATSF1, HUWE1, IARS1, IGF2BP1, IGF2BP2, IGF2BP3, ILF2, ILF3, IMP4, IPO4, IPO5, IPO8, IQGAP1, IRS4, ISY1, IVNS1ABP, JAK1, JMJD6, JUP, KARS1, KCTD17, KCTD2, KCTD5, KDM4A, KHDRBS1, KHSRP, KIF11, KIF1A, KIF2A, KIF2C, KIF4A, KNOP1, KPNA1, KPNA2, KPNA3, KPNA5, KPNA6, KPNB1, KRI1, KRR1, KRT10, KRT9, KTN1, LACTB, LARP1, LARP4, LARP7, LARS1, LAS1L, LBR, LEMD3, LENG8, LEO1, LIMA1, LIMD1, LIN28B, LLPH, LMNB1, LRCH2, LRCH3, LRPPRC, LRRC59, LRRFIP1, LSG1, LSM14A, LSM14B, LSM2, LSM3, LSM4, LTV1, LUC7L, LUC7L2, LYAR, MACF1, MACROH2A1, MACROH2A2, MAP1A, MAP1B, MAP1S, MAP3K4, MAP3K7, MAP4, MAP7, MAP7D3, MAPRE2, MAT2A, MATR3, MAZ, MBD3, MCM3, MCM4, MCM5, MCMBP, MCTS1, MDH2, MDN1, MED1, MED28, MEPCE, METAP1, METAP2, MGA, MICU2, MID1, MIER1, MIF, MKI67, MKLN1, MKRN2, MMS19, MNAT1, MOB4, MOGS, MORF4L1, MORF4L2, MOV10, MPHOSPH10, MPHOSPH6, MRFAP1, MRM3, MROH2B, MRPL1, MRPL10, MRPL11, MRPL12, MRPL15, MRPL16, MRPL23, MRPL24, MRPL27, MRPL3, MRPL32, MRPL35, MRPL37, MRPL38, MRPL39, MRPL4, MRPL40, MRPL41, MRPL42, MRPL45, MRPL46, MRPL48, MRPL49, MRPL50, MRPL52, MRPL53, MRPL54, MRPL9, MRPS10, MRPS11, MRPS12, MRPS17, MRPS18B, MRPS18C, MRPS2, MRPS22, MRPS23, MRPS25, MRPS27, MRPS30, MRPS31, MRPS34, MRPS35, MRPS6, MRPS7, MRPS9, MRTO4, MSI2, MTA2, MTDH, MTHFD1L, MTHFD2, MTMR1, MTMR3, MTPAP, MTPN, MTREX, MYBBP1A, MYCBP, MYCBP2, MYH9, MYL6, NAA10, NAA15, NAA35, NAA38, NACA, NAF1, NAP1L1, NAP1L4, NASP, NAT10, NCAPG, NCAPH, NCBP1, NCOA5, NEK1, NEK9, NEMF, NFKB2, NFX1, NHP2, NIFK, NIP7, NISCH, NKAP, NKRF, NKTR, NME1, NME2, NOA1, NOB1, NOC2L, NOC3L, NOC4L, NOL10, NOL11, NOL6, NOL7, NOL8, NOL9, NONO, NOP14, NOP16, NOP2, NOP53, NOP56, NOP58, NPM1, NPM3, NRDC, NSA2, NSD2, NSRP1, NSUN2, NSUN5, NT5C2, NT5DC2, NUCLEOLIN, NUFIP1, NUFIP2, NUMA1, NUP155, NUP42, NVL, NXF1, NXN, OGFR, OGT, OLA1, OPA1, OSBP, OSBPL1A, OSBPL6, OSBPL8, OTUB1, OTUD4, P4HB, PA2G4, PABPC1, PABPC1L, PABPC3, PABPC4, PAF1, PAICS, PARP1, PARP2, PATL1, PBK, PCBP1, PCBP2, PCDHA2, PCDHA8, PCGF6, PCMT1, PDCD11, PDHA1, PDIA3, PDIA4, PDIA5, PDIA6, PECR, PELP1, PER1, PES1, PFAS, PFDN2, PFKFB3, PGAM5, PGK1, PHAX, PHB1, PHF3, PHF5A, PHF6, PHGDH, PIH1D1, PIP4K2B, PIP5K1A, PITRM1, PKM, PKN2, PLEKHA5, PLK1, PLRG1, PLS3, PNN, PNO1, PNPLA6, POLD2, POLDIP3, POLR1A, POLR1B, POLR1C, POLR1D, POLR1E, POLR1G, POLR2B, POLR2C, POLR2E, POLR2I, POLR2L, POLRMT, POP1, POP4, POP7, POTEE, PPAN, PPAN-P2RY11, PPIA, PPIE, PPIH, PPIL4, PPM1B, PPM1G, PPP1CA, PPP1CB, PPP1CC, PPP1R10, PPP1R12A, PPP2CA, PPP2R1A, PPP2R2A, PPP6R1, PPP6R3, PRC1, PRDX1, PRDX2, PRDX3, PRDX4, PRKAA2, PRKAR2A, PRKDC, PRKRA, PRMT1, PRMT3, PRMT5, PRP4K, PRPF19, PRPF3, PRPF31, PRPF4, PRPF6, PRPF8, PRPS1, PRRC2A, PRRC2B, PRRC2C, PSIP1, PSMA1, PSMA3, PSMA5, PSMA6, PSMA7, PSMB1, PSMB2, PSMB4, PSMB5, PSMB6, PSMB7, PSMC2, PSMC3, PSMC4, PSMC5, PSMC6, PSMD1, PSMD10, PSMD14, PSMD2, PSMD6, PSMD7, PTBP1, PTCD3, PTGES3, PTK2, PTRH1, PUF60, PUM1, PUM3, PURA, PURB, PWP1, PWP2, PYM1, QPCT, QPRT, RAB11FIP1, RAB3GAP1, RACK1, RAD50, RAE1, RALGAPB, RALY, RAN, RANBP10, RANBP2, RANBP9, RARS1, RBBP4, RBBP6, RBBP7, RBM10, RBM14, RBM19, RBM25, RBM27, RBM28, RBM3, RBM33, RBM34, RBM39, RBM4, RBM42, RBM4B, RBM5, RBM7, RBM8A, RBMS1, RBMX, RC3H1, RCC2, REC8, REL, REPIN1, REXO4, RFC4, RFC5, RIF1, RING1, RIOK1, RIOX2, RMP64, RNF113A, RNF138, RNF2, RNH1, RNPS1, RPA2, RPF1, RPF2, RPL10, RPL10A, RPL10L, RPL11, RPL12, RPL13, RPL13A, RPL14, RPL15, RPL17, RPL18, RPL18A, RPL19, RPL21, RPL22, RPL22L1, RPL23, RPL23A, RPL24, RPL26, RPL27, RPL27A, RPL28, RPL29, RPL3, RPL30, RPL31, RPL32, RPL34, RPL35, RPL35A, RPL36, RPL36AL, RPL37A, RPL38, RPL39, RPL3L, RPL4, RPL5, RPL6, RPL7, RPL7A, RPL7L1, RPL8, RPLP0, RPLP1, RPLP2, RPN1, RPP21, RPP25L, RPP30, RPP40, RPS10, RPS11, RPS12, RPS13, RPS14, RPS15, RPS15A, RPS16, RPS17, RPS18, RPS19, RPS2, RPS20, RPS23, RPS24, RPS25, RPS27, RPS27A, RPS27L, RPS28, RPS29, RPS3, RPS3A, RPS4X, RPS5, RPS6, RPS7, RPS8, RPS9, RPSA2, RRBP1, RRP1, RRP12, RRP15, RRP1B, RRP7A, RRP8, RRS1, RSBN1L, RSL1D1, RSL24D1, RTCB, RTRAF, RUVBL1, RUVBL2, SAFB, SAP30, SART1, SBF1, SCAF11, SCOC, SDAD1, SDCBP, SDE2, SDHA, SEC63, SERBP1, SET, SETD1A, SF3A1, SF3A2, SF3A3, SF3B1, SF3B2, SF3B3, SF3B4, SF3B5, SF3B6, SFPQ, SFSWAP, SIN3A, SIRT1, SKIC8, SKP1, SLAIN1, SLC25A10, SLC25A22, SLC25A5, SLC4A1AP, SLIRP, SLIT2, SLMAP, SLX9, SMARCA1, SMARCA4, SMARCA5, SMARCAD1, SMARCC1, SMARCC2, SMARCD2, SMARCE1, SMC2, SMC3, SMCHD1, SMG5, SMN1, SMN2, SMNDC1, SMU1, SMYD5, SND1, SNRNP200, SNRNP40, SNRNP70, SNRPA, SNRPA1, SNRPB2, SNRPC, SNRPD1, SNRPD2, SNRPD3, SNRPE, SNRPF, SNRPG, SNRPN, SNU13, SNW1, SON, SPATS2L, SPIN1, SPIN2B, SPINDOC, SPOUT1, SPTAN1, SPTBN1, SREK1, SRP14, SRP9, SRPK1, SRPK2, SRRM2, SRSF1, SRSF10, SRSF3, SRSF4, SRSF5, SRSF6, SRSF7, SRSF9, SSB, STAU1, STAU2, STK11, STK38, STK38L, STRAP, STRBP, STRN, STRN3, STRN4, SUB1, SUGP2, SUPT4H1, SUPT5H, SUZ12, SYNCRIP, TAB1, TACC3, TADA2B, TAF1, TAF15, TAF1L, TAF2, TAF4, TARBP2, TARDBP, TBC1D4, TBL2, TBL3, TCERG1, TCF25, TCOF1, TCP1, TECR, TERF2, TEX10, TFB1M, THAP11, THOC1, THOC2, THOC3, THOC6, THRAP3, THUMPD3, THYN1, TJP2, TLK1, TMA16, TMOD3, TMPO, TNRC6B, TOE1, TOP1, TP53, TP53BP1, TPI1, TPM3, TPX2, TRA2B, TRIM25, TRIM26, TRIM28, TRIM39-RPP21, TRIP6, TRMT1, TRMT10C, TRMT11, TRMT112, TRMT1L, TRMT6, TRMT61A, TRMT61B, TRRAP, TSLIG2, TSLIG3A, TSLIG3B, TSPYL1, TSR1, TTC28, TTN, TUBA1A, TUBA4A, TUBB, TUBB3, TUBB4B, TUBB6, TUBG1, TUT7, TXN, TXN2, TXNDC12, TXNDC5, TXNL1, TXNRD1, TXNRD2, U2AF1, U2AF2, U2SURP, UBA1, UBAP2, UBAP2L, UBE2L3, UBE2O, UBE3A, UBE4A, UBR5, UGGT1, UPF1, UPF3B, UQCRC1, UQCRH, URB1, USP10, USP11, USP15, USP36, USP39, USP47, USP5, USP7, USP9X, UTP14A, UTP14C, UTP18, VARS1, VCP, VDAC1, VDAC2, VIM, WDHD1, WDR12, WDR26, WDR3, WDR33, WDR36, WDR43, WDR46, WDR5, WDR55, WDR6, WDR74, WDR77, WDR81, WDR82, WEE1, WIZ, WRNIP1, XRCC5, XRCC6, XRN2, YBX1, YBX3, YPEL5, YTHDC1, YTHDC2, YTHDF1, YTHDF2, YWHAB, YWHAE, YWHAG, YWHAQ, YWHAZ, ZBTB24, ZC3H11A, ZC3H13, ZC3H14, ZC3H15, ZC3H4, ZC3H7B, ZC3HAV1, ZC3HAV1L, ZCCHC3, ZFC3H1, ZFR, ZKSCAN8, ZNF184, ZNF207, ZNF24, ZNF277, ZNF326, ZNF346, ZNF460, ZNF48, ZNF512, ZNF574, ZNF598, ZNF622, ZNF629, ZNF638, ZNF668, ZNF689, ZNF768, ZNF787, ZNRD2, ZRANB2

Column: NIHMS1525330-supplement-Dataset_2.xlsx-FKBP12_NLS_protein_10_µM_Rep2-Symbol
Caption: 10 µM compared to DMSO-treated control cells (Fig. 3d, Supplementary Fig. 5b, c, and **Supplementary Dataset 2**)
Genes (835): AATF, ABCD3, ABCF1, ABCF2, ACAT1, ACIN1, ACLY, ACTA1, ACTB, ACTBL2, ADAR, ADNP, AGTPBP1, AHCYL2, AIMP1, AIMP2, ALDH18A1, ALYREF, AMOT, ANAPC1, ANKRD17, ANKRD28, ANKRD52, AP3D1, APOBEC3C, ARHGEF2, ARID4B, ARRB2, ASPH, ATAD3A, ATAD3B, ATAD3C, ATG3, ATP5F1B, ATP6V1A, ATP6V1B2, ATXN2, ATXN2L, BAG6, BCAS2, BCLAF1, BCR, BIRC6, BLTP3A, BMS1, BOP1, BRIX1, BTF3, BYSL, C12orf43, C19orf53, C1QBP, C1orf35, C8orf33, CACNA2D2, CALM3, CAMK2D, CAMK2G, CAPRIN1, CARS1, CBS, CCAR2, CCDC137, CCDC6, CCDC8, CCDC86, CCDC97, CDC23, CDC37, CDC5L, CDC73, CEBPZ, CENPU, CFL1, CHD4, CHD6, CHD8, CHERP, CHLSN, CHTOP, CHUK, CIRBP, CKAP4, CKAP5, CKB, CLNS1A, CNBP, COIL, CORO1C, CPSF1, CRKL, CSNK2A1, CSNK2B, CTCF, CTNNB1, DARS1, DAXX, DBN1, DCAF16, DCAF7, DDB1, DDX1, DDX17, DDX18, DDX20, DDX21, DDX23, DDX24, DDX27, DDX31, DDX3X, DDX41, DDX47, DDX5, DDX50, DDX51, DDX52, DDX54, DDX55, DDX56, DGCR8, DHX15, DHX30, DHX36, DHX37, DHX40, DHX57, DHX9, DICER1, DIMT1, DKC1, DLAT, DMXL1, DNAJA1, DNAJB6, DNAJC13, DNAJC2, DNAJC7, DOCK7, DRG1, DROSHA, DTL, DYNLL1, DYNLL2, EBNA1BP2, EEF1A1, EEF1B2, EEF1D, EEF1G, EEF2K, EFTUD2, EIF2AK1, EIF2S1, EIF2S2, EIF2S3, EIF3B, EIF3CL, EIF3D, EIF4A3, EIF4B, EIF4G1, EIF5B, EIF6, ELAVL1, ELOA, ELOB, ELP1, EMD, EPB41L4A, EPRS1, ERAL1, ERCC3, ERH, ESF1, EWSR1, EXOSC1, EXOSC10, EXOSC2, EXOSC3, EXOSC4, EXOSC6, EXOSC7, EXOSC8, EXOSC9, EZH2, FAM120A, FASN, FAU, FBL, FIP1L1, FKBP1A, FKBP1C, FLNA, FLNB, FNBP1, FTSJ3, FUBP3, FUS, FXR2, G3BP1, G3BP2, GAPDH, GAR1, GART, GEMIN2, GEMIN4, GEMIN5, GEMIN6, GID8, GIGYF2, GLYR1, GNL2, GNL3, GNL3L, GOPC, GPATCH4, GPATCH8, GRAMD1A, GRSF1, GRWD1, GTF3C1, GTF3C2, GTF3C3, GTF3C4, GTF3C5, GTF3C6, GTPBP1, GTPBP4, GYS1, H1-0, H1-10, H1-2, H1-4, H2AC17, H2AC20, H2AJ, H2AZ1, H2AZ2, H2BC12L, H2BC13, H2BC14, H2BC18, H2BC21, H2BC26, H3-3B, H3-4, H3-5, H3-7, H3C12, H4C16, HADHA, HBS1L, HCFC1, HDAC1, HDLBP, HECTD1, HERC2, HJURP, HMMR, HMX3, HNRNPA0, HNRNPA1, HNRNPA1L2, HNRNPA2B1, HNRNPA3, HNRNPAB, HNRNPC, HNRNPD, HNRNPDL, HNRNPF, HNRNPH1, HNRNPH2, HNRNPH3, HNRNPK, HNRNPL, HNRNPLL, HNRNPM, HNRNPR, HNRNPU, HNRNPUL1, HNRNPUL2, HP1BP3, HSD17B10, HSP90AB1, HSPA1B, HSPA1L, HSPA4, HSPA5, HSPA6, HSPA8, HSPA9, HSPD1, HSPH1, HTATSF1, HUWE1, IARS1, IGF2BP1, IGF2BP2, IGF2BP3, IK, IKBKG, ILF2, ILF3, IPO4, IQGAP1, IRS4, JAK1, JMJD6, JUP, KCTD17, KCTD2, KCTD5, KDM4A, KHDRBS1, KIF11, KIF23, KIF2A, KIF2C, KNOP1, KNSTRN, KPNA2, KRI1, KRT1, KRT10, KRT2, KRT5, KRT6A, KRT79, LARP1, LARP4, LARP4B, LARP7, LAS1L, LBR, LEMD3, LEO1, LLPH, LRRC47, LRRC59, LRRFIP1, LSM14A, LSM14B, LTV1, LUC7L3, LYAR, MACROH2A1, MAGED2, MAP1B, MAP3K4, MAP4, MATR3, MAZ, MBD3, MCCC2, MCM3, MCM5, MDN1, MFAP1, MGA, MICU1, MIF, MMP11, MOB4, MORF4L2, MOV10, MPG, MPHOSPH6, MRPL14, MRPL15, MRPL2, MRPL3, MRPL32, MRPL40, MRPL41, MRPL49, MRPL50, MRPL52, MRPL54, MRPS14, MRPS18B, MRPS22, MRPS23, MRPS26, MRPS27, MRPS31, MRPS5, MSI2, MTA2, MTDH, MTHFD1L, MTMR1, MTREX, MYBBP1A, MYCBP2, MYH10, MYH11, MYH9, MYO1B, MYO1C, MYO6, NACA, NAP1L1, NAT10, NCBP1, NEK9, NEMF, NFX1, NHP2, NIFK, NKRF, NOA1, NOC2L, NOC3L, NOC4L, NOL10, NOL6, NOL7, NOL9, NOM1, NONO, NOP10, NOP14, NOP16, NOP2, NOP53, NOP56, NOP58, NPM1, NPM3, NSA2, NSUN2, NSUN5, NUCLEOLIN, NUFIP2, NUMA1, NUP133, NUP50, NVL, NXN, OBI1, OBSL1, OGFR, OSBPL1A, OSBPL3, OSBPL6, OTUD4, P4HB, PABPC1, PABPC1L, PABPC3, PABPC4, PABPN1, PAF1, PAK1IP1, PARP1, PARP2, PAWR, PCBP1, PCBP2, PCF11, PDCD11, PDIA3, PDIA4, PDIA6, PDS5B, PECR, PELP1, PER1, PES1, PGAM5, PHAX, PHF10, PHF3, PHF6, PLK1, PLRG1, PNN, POLDIP3, POLR1B, POLR1E, POLR1G, POLR2A, POLR2B, POLRMT, POP1, POP4, POTEE, PPAN, PPAN-P2RY11, PPFIBP2, PPHLN1, PPIA, PPIL4, PPM1B, PPM1G, PPP1CB, PPP1R10, PPP2CA, PPP2R1A, PPP6R1, PPP6R3, PRDX1, PRDX4, PRKDC, PRMT1, PRMT3, PRMT5, PRP4K, PRPF19, PRPF3, PRPF31, PRPF4, PRPF40A, PRPF8, PRRC2A, PRRC2B, PRRC2C, PSIP1, PSMA6, PSMC2, PSMC3, PSMC4, PSMD2, PSME3, PTBP1, PTCD3, PTDSS1, PTGES3, PTK2, PTPN13, PUF60, PURA, PWP1, PWP2, PYM1, RAD50, RAE1, RANBP2, RANBP9, RARS1, RBBP4, RBBP6, RBBP7, RBM10, RBM14, RBM25, RBM27, RBM28, RBM33, RBM34, RBM39, RBM4, RBM42, RBM5, RBM6, RBMX, RCC2, RCL1, RCN2, REXO4, RFC1, RIF1, RIOK1, RIOX2, RNF2, RNPS1, ROCK1, RPF2, RPL10, RPL10A, RPL11, RPL12, RPL13, RPL13A, RPL14, RPL15, RPL17, RPL18, RPL18A, RPL19, RPL21, RPL22, RPL23, RPL23A, RPL24, RPL26, RPL27, RPL27A, RPL28, RPL29, RPL3, RPL30, RPL31, RPL32, RPL34, RPL35, RPL35A, RPL36, RPL36AL, RPL37, RPL37A, RPL38, RPL39, RPL3L, RPL4, RPL5, RPL6, RPL7, RPL7A, RPL7L1, RPL8, RPLP0, RPLP1, RPLP2, RPN1, RPP25L, RPP38, RPS10, RPS11, RPS12, RPS13, RPS14, RPS15, RPS15A, RPS16, RPS17, RPS18, RPS19, RPS2, RPS20, RPS23, RPS24, RPS25, RPS27, RPS27A, RPS28, RPS29, RPS3, RPS3A, RPS4X, RPS5, RPS6, RPS7, RPS8, RPS9, RRBP1, RRP12, RRP15, RRP1B, RRP7A, RRS1, RSBN1L, RSL1D1, RSL24D1, RTCB, RTRAF, RUVBL2, SAP30, SART1, SBF1, SDAD1, SEC63, SENP3, SERBP1, SF3A1, SF3A3, SF3B1, SF3B2, SF3B3, SF3B5, SF3B6, SFPQ, SGF29, SIN3A, SIRT1, SLAIN2, SLC25A10, SLC25A13, SLC25A5, SLC25A6, SLC4A1AP, SLFN13, SLIT2, SLX9, SMARCA4, SMARCA5, SMARCC1, SMC6, SMCHD1, SMG6, SMN1, SMN2, SMNDC1, SMU1, SND1, SNRNP200, SNRNP40, SNRNP70, SNRPB, SNRPD1, SNRPD2, SNRPD3, SNRPN, SNW1, SON, SPATS2, SPIN1, SPINDOC, SPTAN1, SPTBN1, SPTY2D1, SQSTM1, SRP14, SRP68, SRP72, SRP9, SRPK1, SRPK2, SRPK3, SRRM2, SRRT, SRSF1, SRSF10, SRSF12, SRSF3, SRSF5, SRSF7, SRSF9, STAU1, STAU2, STK38, STK38L, STRAP, STRBP, SUB1, SUGP2, SUPT4H1, SUPT5H, SURF6, SUZ12, SYNCRIP, TAB1, TAB2, TAB3, TAF15, TAF2, TARDBP, TBC1D4, TBL2, TBL3, TCOF1, TENT4B, TFIP11, THAP11, THOC3, THRAP3, TMA16, TMOD3, TMPO, TOP1, TP53BP1, TPX2, TRA2B, TRIM25, TRIM28, TRMT1, TRMT1L, TSPYL1, TSR1, TSSC4, TUBA1A, TUBA4A, TUBB, TUBB3, TUBB4B, TXN, TXNDC12, TXNDC5, TXNRD1, TXNRD2, TXNRD3, U2SURP, UACA, UBA1, UBA52, UBE2O, UBR5, UPF3B, UQCRH, URB2, USP10, USP11, USP15, USP7, VCP, VIM, VIRMA, WDHD1, WDR26, WDR3, WDR33, WDR36, WDR5, WDR6, WDR70, WDR77, WDR81, WRNIP1, WTAP, XAB2, XRCC5, XRCC6, XRN2, YARS2, YBX1, YBX3, YTHDC2, YWHAQ, ZBTB2, ZC3H14, ZC3H15, ZC3H4, ZC3H7B, ZC3HAV1, ZCCHC8, ZFC3H1, ZFR, ZNF326, ZNF346, ZNF512, ZNF512B, ZNF629, ZNF768, ZNF787, ZNRD2

Column: NIHMS1525330-supplement-Dataset_2.xlsx-FKBP12_NLS_protein_10_µM_Rep3-Symbol
Caption: 10 µM compared to DMSO-treated control cells (Fig. 3d, Supplementary Fig. 5b, c, and **Supplementary Dataset 2**)
Genes (942): AAMP, AATF, ABCD3, ABCF1, ABCF2, ABT1, ACAT1, ACBD3, ACIN1, ACLY, ACTA1, ACTB, ACTBL2, ADAR, AGO2, AGTPBP1, AIMP1, ALDH18A1, ALYREF, AMOT, ANAPC1, ANAPC16, ANAPC7, ANKHD1, ANKRD17, ANKRD28, ANKRD52, ANLN, AP3B1, AP3D1, APC, APOBEC3C, ARHGEF2, ARID2, ASCC3, ASPH, ATAD3A, ATAD3B, ATAD3C, ATP2A3, ATP6V1A, ATP6V1B2, ATP6V1F, ATXN2, ATXN2L, AURKA, AURKB, BACH2, BAG2, BAG6, BCAS2, BCLAF1, BCR, BIRC6, BMS1, BOLA2B, BOP1, BRIX1, BUB3, BYSL, C12orf43, C19orf53, C1QBP, C1orf35, C1orf52, C8orf33, CAD, CAMK2D, CAMK2G, CAMSAP3, CAPRIN1, CARS1, CBX3, CBX4, CCAR2, CCDC137, CCDC59, CCDC8, CCDC85C, CCDC86, CCT3, CCT5, CCT6A, CDC16, CDC20, CDC27, CDC5L, CDC7, CDC73, CDCA8, CDK12, CDK13, CDKN2A, CEBPZ, CEP170, CGGBP1, CHD3, CHD4, CHD5, CHD8, CHERP, CHLSN, CHTOP, CIAO1, CIRBP, CIZ1, CKAP4, CKAP5, CKMT1B, CLNS1A, CLSPN, CMSS1, CNBP, COIL, COPA, COPRS, CPNE3, CPSF4, CRKL, CSDE1, CSNK1E, CSNK2A1, CSNK2A2, CSNK2B, CTCF, CTNNB1, CTR9, DAP3, DARS1, DAXX, DBN1, DCAF1, DCAF13, DCAF16, DCTN1, DDB1, DDX1, DDX17, DDX18, DDX20, DDX21, DDX23, DDX24, DDX27, DDX31, DDX39A, DDX39B, DDX3X, DDX41, DDX47, DDX5, DDX50, DDX51, DDX52, DDX54, DDX55, DFFA, DGCR8, DHX15, DHX30, DHX36, DHX37, DHX57, DHX9, DICER1, DIMT1, DKC1, DNAJA1, DNAJC2, DNAJC7, DNMT1, DOCK7, DRG1, DROSHA, DVL2, DVL3, DYNLL1, EBNA1BP2, ECD, ECT2, EEF1A1, EEF1B2, EEF1D, EEF1G, EEF2, EFTUD2, EIF1AD, EIF2B1, EIF2B4, EIF2S1, EIF2S2, EIF2S3, EIF3A, EIF3CL, EIF3D, EIF3I, EIF4A1, EIF4G1, EIF5A2, EIF5AL1, EIF5B, EIF6, ELAVL1, ELOB, EML4, EPRS1, ERCC6L, ERH, ESF1, ESPL1, ESS2, EWSR1, EXOSC1, EXOSC10, EXOSC3, EXOSC4, EXOSC5, EXOSC6, EXOSC7, EXOSC9, EZH2, FAF2, FAM120A, FAM133B, FASN, FAU, FBL, FCF1, FHL2, FIP1L1, FKBP1A, FKBP1C, FLNA, FMR1, FTSJ3, FUS, FXR1, FXR2, G3BP1, G3BP2, GADD45GIP1, GAR1, GART, GATAD2B, GATD3, GEMIN4, GEMIN5, GEMIN7, GEMIN8, GIGYF2, GLYR1, GNAL, GNAS, GNL2, GNL3, GOLGA2, GOLGA3, GOPC, GPATCH4, GPATCH8, GRAMD1A, GRSF1, GRWD1, GSPT2, GTF2I, GTF3C1, GTF3C2, GTF3C3, GTF3C4, GTF3C5, GTPBP1, GTPBP4, H1-10, H1-2, H1-5, H1-6, H2AC1, H2AC17, H2AC20, H2AJ, H2AX, H2AZ1, H2AZ2, H2BC12L, H2BC13, H2BC14, H2BC18, H3-3B, H4C16, HACD3, HCFC1, HDAC1, HDAC2, HDLBP, HECTD1, HELLS, HERC2, HERC5, HEXIM1, HMGB1, HMX3, HNRNPA0, HNRNPA1, HNRNPA1L2, HNRNPA2B1, HNRNPA3, HNRNPAB, HNRNPC, HNRNPD, HNRNPDL, HNRNPF, HNRNPH1, HNRNPH2, HNRNPK, HNRNPL, HNRNPLL, HNRNPM, HNRNPR, HNRNPU, HNRNPUL1, HNRNPUL2, HP1BP3, HSD17B10, HSP90AA1, HSP90AB1, HSPA1B, HSPA1L, HSPA4, HSPA5, HSPA6, HSPA8, HSPA9, HSPD1, HSPH1, HTATSF1, HUWE1, IARS1, IGF2BP1, IGF2BP2, IGF2BP3, IK, ILF2, ILF3, IPO4, IQGAP1, IRS4, IVNS1ABP, JAK1, JMJD6, JUN, KCTD17, KCTD2, KCTD5, KHDRBS1, KHSRP, KIF11, KIF2A, KIF2C, KNOP1, KPNA2, KPNB1, KRI1, KRT10, KRT9, KTN1, LARP1, LARP4, LARS1, LAS1L, LBR, LEMD3, LENG8, LIMA1, LIMD1, LIN28B, LLPH, LRCH3, LRPPRC, LRRC59, LTV1, LUC7L2, LUC7L3, LYAR, MACROH2A1, MAGED1, MAGED2, MAP1B, MAP3K4, MAP4, MAP7, MAP7D1, MAP7D3, MATR3, MAZ, MBD3, MCCC2, MCM10, MCM5, MDN1, MGA, MICU2, MIER1, MIF, MKLN1, MKRN2, MLF2, MOGS, MORF4L1, MORF4L2, MOV10, MPHOSPH10, MPHOSPH6, MRPL15, MRPL32, MRPL4, MRPL50, MRPL57, MRPS18B, MRPS18C, MRPS22, MRPS23, MRPS26, MRPS27, MRPS5, MRPS7, MRPS9, MSI1, MTA2, MTDH, MTHFD1L, MTMR1, MTPAP, MTREX, MYBBP1A, MYCBP, MYCBP2, MYH10, MYH9, MYL6, MYO1B, MYO1C, MYO1D, NAF1, NAP1L1, NAT10, NCAPD3, NCBP1, NEK9, NEMF, NFX1, NHP2, NIFK, NIP7, NISCH, NKAP, NKRF, NKTR, NME8, NOC2L, NOC3L, NOC4L, NOL10, NOL6, NOL7, NOL9, NOLC1, NOM1, NONO, NOP14, NOP16, NOP2, NOP53, NOP56, NOP58, NOP9, NOSIP, NPM1, NPM3, NRDC, NSD1, NSD2, NSUN2, NSUN5, NT5DC2, NUCLEOLIN, NUFIP1, NUFIP2, NUMA1, NUP133, NUP153, NUP155, NUP42, NUP50, NUSAP1, NVL, NXN, OBI1, OGFR, OGT, OSBPL3, OSBPL6, OTUD4, P4HB, PABPC1, PABPC1L, PABPC3, PABPC4, PAF1, PAK1IP1, PARP1, PARP2, PATL1, PATZ1, PBRM1, PCBP1, PCBP2, PDCD11, PDIA3, PDIA4, PDIA6, PECR, PELP1, PER1, PES1, PGAM5, PHAX, PHF6, PHRF1, PIP5K1A, PLEKHA5, PLK1, PLRG1, PNN, POLDIP3, POLR1A, POLR1E, POLR1G, POLR2A, POLR2B, POLR2E, POLR3A, POLRMT, POP1, POP4, PPAN, PPAN-P2RY11, PPIA, PPIE, PPM1B, PPM1G, PPP1CA, PPP1R10, PPP2CA, PPP2CB, PPP2R1A, PPP2R2A, PPP6R1, PPP6R3, PRDX1, PRDX4, PRKAR1A, PRKCI, PRKDC, PRMT1, PRMT3, PRMT5, PRP4K, PRPF19, PRPF31, PRPF4, PRPF6, PRPF8, PRRC2A, PRRC2B, PRRC2C, PSMA6, PSMC4, PSMD2, PSMD3, PTBP1, PTCD3, PTGES3, PTPN13, PUF60, PUM3, PURA, PUS1, PWP1, PWP2, PYM1, QKI, RAD50, RAE1, RANBP2, RANBP9, RARS1, RB1CC1, RBBP4, RBBP6, RBBP7, RBM10, RBM14, RBM15, RBM17, RBM22, RBM25, RBM27, RBM28, RBM3, RBM34, RBM39, RBM4, RBM42, RBM6, RBMX, RCC2, RCN2, RECQL4, REXO4, RFC3, RING1, RIOK1, RIOX2, RMP64, RNF113A, RNF2, RNH1, RNPS1, RPAP2, RPF2, RPL10, RPL10A, RPL11, RPL12, RPL13, RPL13A, RPL14, RPL15, RPL17, RPL18, RPL18A, RPL19, RPL21, RPL22, RPL22L1, RPL23, RPL23A, RPL24, RPL26, RPL27, RPL27A, RPL28, RPL29, RPL3, RPL30, RPL31, RPL32, RPL34, RPL35, RPL35A, RPL36, RPL36AL, RPL37A, RPL38, RPL39, RPL4, RPL5, RPL6, RPL7, RPL7A, RPL7L1, RPL8, RPLP0, RPLP1, RPLP2, RPN1, RPP25L, RPP38, RPS10, RPS11, RPS12, RPS13, RPS14, RPS15, RPS15A, RPS16, RPS17, RPS18, RPS19, RPS2, RPS20, RPS23, RPS24, RPS25, RPS27, RPS27A, RPS28, RPS29, RPS3, RPS3A, RPS4X, RPS5, RPS6, RPS7, RPS8, RPS9, RRBP1, RRP1, RRP12, RRP15, RRP1B, RRP36, RRP7A, RRS1, RSBN1, RSBN1L, RSL1D1, RSL24D1, RTCB, RTRAF, SAFB, SAFB2, SAP30, SART1, SART3, SBF1, SDAD1, SEC16A, SEC63, SERBP1, SETD2, SF1, SF3A1, SF3A2, SF3A3, SF3B1, SF3B2, SF3B3, SF3B4, SF3B5, SF3B6, SFPQ, SFSWAP, SGF29, SIN3A, SIRT1, SLAIN1, SLC25A1, SLC25A10, SLC25A13, SLC25A5, SLC25A6, SLC4A1AP, SLIT2, SMARCA1, SMARCA4, SMARCA5, SMARCC1, SMARCE1, SMC2, SMC3, SMC4, SMCHD1, SMG5, SMN1, SMN2, SMU1, SND1, SNRNP200, SNRNP40, SNRNP70, SNRPB, SNRPD1, SNRPD2, SNRPD3, SNRPN, SNW1, SON, SPATS2L, SPIN1, SPINDOC, SPOUT1, SPTAN1, SPTBN1, SRP14, SRP9, SRPK1, SRPK2, SRPK3, SRRM2, SRRT, SRSF1, SRSF3, SRSF4, SRSF5, SRSF6, SRSF7, SRSF9, SSB, SSBP1, STAU1, STAU2, STK38, STK38L, STRAP, STRBP, STRN4, STT3B, SUB1, SUPT5H, SURF6, SUZ12, SYNCRIP, TAF15, TAF1C, TAF2, TAF4, TAF6L, TARDBP, TBC1D4, TBL2, TBL3, TCEAL1, TCF25, TCOF1, TCP1, TENT4B, TEX10, THAP11, THOC2, THOC3, THRAP3, TMA16, TMPO, TNRC6B, TOE1, TOP1, TP53, TPM3, TPX2, TRIM25, TRIM27, TRIM28, TRIM33, TRIP12, TRMT10C, TRMT1L, TRMT6, TRMT61A, TRRAP, TSLIG3A, TSPYL1, TSR1, TSSC4, TUBA1A, TUBA4A, TUBB, TUBB4B, TXN, TXNDC12, TXNDC5, TXNL1, TXNRD1, TYSND1, U2AF2, U2SURP, UBA1, UBAP2L, UBE2O, UBR5, UGGT1, UPF1, UPF3B, UQCRH, URB1, URB2, USP10, USP11, USP15, USP39, USP7, UTP11, UTP14A, UTP18, UTP23, VARS1, VCP, VIM, WAPL, WDCP, WDHD1, WDR12, WDR3, WDR33, WDR36, WDR43, WDR5, WDR6, WDR74, WDR77, WDR81, WDR91, WTAP, XRCC5, XRCC6, XRN2, YBX1, YBX3, YTHDC2, YWHAE, YWHAQ, ZBTB11, ZBTB24, ZC3H13, ZC3H14, ZC3H15, ZC3H4, ZC3HAV1, ZCCHC8, ZCCHC9, ZFC3H1, ZFR, ZKSCAN8, ZNF121, ZNF184, ZNF24, ZNF281, ZNF326, ZNF346, ZNF460, ZNF48, ZNF512, ZNF574, ZNF579, ZNF593, ZNF598, ZNF629, ZNF638, ZNF664, ZNF768, ZNF787, ZNRD2

Column: NIHMS1525330-supplement-Dataset_2.xlsx-pCDH_protein_Rep1-Symbol
Caption: 10 µM compared to DMSO-treated control cells (Fig. 3d, Supplementary Fig. 5b, c, and **Supplementary Dataset 2**)
Genes (462): ACAP2, ACAT1, ACIN1, ACTA1, ACTB, ACTBL2, ACTR1A, ACTR2, AIMP1, AIMP2, ALDH18A1, ALDH1L2, ALDH5A1, ALYREF, AQR, ATAD3A, ATAD3C, BCAS2, BCLAF1, BMS1, BOLA2B, BRIX1, C1QBP, C1orf35, C1orf52, CALM3, CAMSAP3, CAPZA1, CBX3, CCAR2, CCDC137, CCDC88A, CCT2, CCT3, CCT4, CCT5, CCT6A, CCT7, CCT8, CDC5L, CFL1, CFL2, CHERP, CKAP5, CLNS1A, CLTA, CMAS, COPRS, CORO1C, CSNK2A1, CSNK2B, CTTN, DAP3, DBN1, DCTN1, DCTN2, DDX1, DDX17, DDX18, DDX20, DDX21, DDX24, DDX39B, DDX3X, DDX5, DHX15, DHX29, DHX30, DHX9, DIMT1, DLAT, DNAJA1, DNAJA3, DNAJC13, DNAJC7, DRG1, DYNLL1, EEF1A1, EEF1B2, EEF1G, EFTUD2, EIF2S2, EIF2S3, EIF3A, EIF3B, EIF3CL, EIF3D, EIF3E, EIF3F, EIF3G, EIF3I, EIF3L, EIF4A1, EIF4A3, EIF4B, EIF5A2, EIF5AL1, ELAVL1, EPRS1, ERH, EWSR1, EXOSC10, EXOSC3, FASN, FAU, FBL, FIP1L1, FLNA, FLNB, FUS, G3BP1, GART, GNL3, GPATCH4, GRSF1, GRWD1, GTF2I, H1-10, H1-2, H1-3, H1-4, H2AC1, H2AX, H2AZ1, H2AZ2, H2BC12L, H2BC13, H2BC14, H2BC18, H3-3B, H3C12, H4C16, HDX, HMX3, HNRNPA0, HNRNPA1, HNRNPA1L2, HNRNPA2B1, HNRNPA3, HNRNPAB, HNRNPC, HNRNPD, HNRNPDL, HNRNPF, HNRNPH1, HNRNPH2, HNRNPK, HNRNPL, HNRNPM, HNRNPR, HNRNPU, HNRNPUL1, HSD17B10, HSP90AB1, HSPA1B, HSPA1L, HSPA2, HSPA4, HSPA5, HSPA6, HSPA8, HSPA9, HSPD1, HSPH1, IARS1, IGF2BP1, IGF2BP3, ILF2, ILF3, IMPDH2, IPO8, IRS4, IVNS1ABP, JAK1, KCTD17, KCTD2, KCTD5, KIF11, KPNA2, KRT9, LARP1, LARS1, LBR, LIMA1, LLPH, LRPPRC, LRRC59, LSM4, LUC7L2, LYAR, MAP1B, MAP4, MATR3, MBD3, MCTS1, MGA, MIF, MOB2, MRPL11, MRPL12, MRPL16, MRPL23, MRPL4, MRPL41, MRPL43, MRPL46, MRPL49, MRPS18B, MRPS22, MRPS25, MRPS7, MTA2, MTHFD1L, MTMR1, MTMR14, MTREX, MYBBP1A, MYCBP, MYH10, MYH9, MYL6, MYO1B, MYO1C, MYO6, NAP1L1, NOL6, NONO, NOP2, NOP58, NPM1, NUCLEOLIN, OGT, OTUD4, PA2G4, PABPC1, PABPC4, PARP1, PCBP1, PCBP2, PCMT1, PDHA1, PDHB, PFKFB2, PFKFB3, PGAM5, PHF5A, PHF6, PKM, PLRG1, POLDIP3, POLRMT, POTEE, POTEI, PPIA, PPIH, PPM1B, PPP1CA, PPP1CC, PPP1R10, PRDX1, PRDX6, PRMT1, PRMT5, PRP4K, PRPF19, PRPF31, PRPF4, PRPF6, PRPF8, PRRC2C, PSMA4, PSMA5, PSMB2, PSMB7, PSMC4, PSMD1, PSMD7, PSPC1, PTBP1, PUF60, QPRT, RANBP2, RARS1, RBBP4, RBBP6, RBBP7, RBM10, RBM3, RBM39, RBM42, RBM8A, RBMX, RCN2, REC8, RIF1, RIOK1, RPL10, RPL10A, RPL11, RPL12, RPL13, RPL13A, RPL14, RPL15, RPL17, RPL18, RPL19, RPL21, RPL23, RPL23A, RPL24, RPL26, RPL27, RPL27A, RPL28, RPL3, RPL30, RPL31, RPL32, RPL35, RPL36, RPL36AL, RPL37A, RPL38, RPL39, RPL4, RPL5, RPL6, RPL7, RPL7A, RPL8, RPLP0, RPLP1, RPLP2, RPS10, RPS11, RPS12, RPS13, RPS14, RPS15, RPS15A, RPS16, RPS17, RPS18, RPS19, RPS2, RPS20, RPS23, RPS24, RPS25, RPS27A, RPS28, RPS3, RPS3A, RPS4X, RPS5, RPS6, RPS7, RPS8, RPS9, RRP7A, RRS1, RSL1D1, RTCB, RTRAF, SAP18, SART1, SERBP1, SF3A1, SF3A2, SF3A3, SF3B1, SF3B2, SF3B3, SF3B5, SFPQ, SH3BGRL2, SKP1, SLAIN2, SLC25A10, SLC25A5, SMCHD1, SMN1, SMN2, SND1, SNRNP200, SNRNP40, SNRPA1, SNRPB, SNRPB2, SNRPD1, SNRPD2, SNRPD3, SNRPE, SNRPF, SNRPG, SNRPN, SNW1, SPIN1, SPIN2B, SPIN3, SPIN4, SPINDOC, SPTAN1, SPTBN1, SRP14, SRRM2, SRSF10, SRSF3, SRSF5, SRSF7, SSBP1, STAU1, STK38, STK38L, SUB1, SYNCRIP, TAB1, TAB3, TAF4, TARDBP, THRAP3, TMA16, TMOD3, TMPO, TP53, TRA2B, TRIM28, TRIP6, TRMT10C, TSLIG3A, TUBA1A, TUBA4A, TUBA8, TUBB, TUBB2B, TUBB3, TUBB4B, TUBB6, TUFM, TWF1, TXN, TXNDC12, U2AF2, U2SURP, UBA52, VCP, VIM, WDR33, WDR5, WDR6, WDR77, XAB2, XRCC5, YBX1, YBX3, YTHDC2, YWHAE, YWHAQ, ZC3H15, ZMAT2, ZYX
